Paper: PMC9658274
Gene lists read by software from the paper's tables and supplementary files (Rummagene). Names were converted to human gene symbols, whatever the organism studied; row order is not kept.

Column: polymers-14-04627.nxml--Group
Caption: **Table 3**  The distribution of frequency and percentage of adhesive remnant index (ARI) scores of each groupCSMSCBMBCBSMBS
Genes (5): MTR CBS PPP1R12A CS MB
